Gene lists read by software from the paper's tables and supplementary files (Rummagene). Names were converted to human gene symbols, whatever the organism studied; row order is not kept.

Genes (2418): NAT1, MGST1, PYM1, PHF14, GRIPAP1, PLOD3, MRI1, DOCK10, LAMP2, MYCBP, CCT4, SH2D4A, IPO9, DHRS7B, GMIP, ECHDC1, TANC2, CLYBL, KCTD14, GPD1L, PITRM1, TMX1, ACYP1, TMEM179B, CDC42BPA, DPP7, TELO2, ADGRG1, CERCAM, BLOC1S3, SNU13, SULT1A1, HNRNPA3, TM7SF2, ECSIT, NAA15, COL6A3, ATP1B3, TGM2, PPP3CA, GNAI3, FEN1, LRRC8A, DNAJB11, PREX1, VPS52, IFIT5, GUSB, CAMP, NDUFA10, MRPL52, ITGA1, SART1, NUP35, SDC1, SFXN2, PABPN1, CES1, CTSA, PRKD1, MRPS5, GRAMD4, BCCIP, ANAPC13, ITGB2, SOAT1, CLN5, SEH1L, RPS23, GZMK, NASP, SLC39A14, PAFAH1B2, HADHB, PPP1R9B, ARMCX2, TOX4, RPS27, TSC22D2, CTBP1, ATG16L1, PDXP, RPL27, IGFBP3, ISOC2, BABAM2, MMP9, TRIO, FRYL, PSMA1, RAB8A, UBAC2, RPS7, TMEM258, CD63, VAMP2, USP4, SLC27A4, BOP1, NR2C2AP, YIPF6, CPB1, TOLLIP, TMCO1, AKAP8, LPP, USE1, BCL10, CORO1C, MYL6, ABCB8, ACBD5, PPM1F, PPP2R2A, RRAS2, F13A1, ARHGAP35, AFAP1, REG3A, ALDH1L1, RPS8, DR1, UPF2, DHX40, ATP5F1E, PTPRCAP, CIRBP, LSR, LCMT1, HMBS, AKAP13, CYB561D2, AFG3L2, SMARCC2, NDUFA11, SMARCE1, WNK1, PRG4, TFIP11, ELMO2, OSBPL11, DOCK1, DCTN4, SF3B1, GBP1, CEACAM6, SRM, GGCT, GGT5, BMP2K, LDLR, NOP2, PLEKHO2, DNAJC9, FLOT1, NIPSNAP3A, NMRAL1, PPP6R2, MYH14, DCAF8, ATP2B1, SELENOH, TMEM256, RRM1, SART3, FH, FNDC1, SMAP2, GOT2, DAB2IP, EPS15L1, VMA21, SRPX, RNH1, STBD1, VGF, LRCH1, CTRC, UBE2G1, NDUFV2, ANGPTL2, GOLM1, RPL9, IRAG1, NUCLEOLIN, CS, CD151, KCTD12, CPXM1, RPS6, PGGT1B, STXBP3, DNTTIP1, VPS25, CCDC93, LXN, FOCAD, TBC1D15, RNASEH2A, VPS4A, ACAN, RPS18, PTRH1, DNAJB2, GATD3, AGO2, TRMT6, PARVB, FKBP11, OXR1, MYEF2, ROCK1, IQSEC1, EML2, PCSK1, HSPB8, NUP205, LGALS2, MRPL19, PRPF38B, TSPO, NFU1, PDE5A, MAP4, RNF181, RPAP1, LOXL4, ELAVL1, SERPINA10, ACAP2, TM9SF3, SF3A1, RSU1, HDGFL3, CTNNA1, YARS2, FLAD1, YIPF3, ELOB, CRLF3, RANBP6, RBKS, PTPN23, ACTR3B, TRNT1, POLR1A, CUL5, SENP3, SIGIRR, FUCA1, FBLN5, HELZ2, GALE, HSP90B1, CLUH, CPA3, SLC27A1, CAND1, NDUFB5, CERS2, NPC1, VCAM1, AP5B1, GALM, OSBPL5, ATXN2, IDH3A, CHAMP1, ADH1C, CDC50A, TRMT10C, FAH, TNPO3, TMEM167A, SLC38A10, PLTP, APPL2, TOMM20, MISP, HBB, LETM1, RP2, MAGOHB, PPP1R13L, CASP1, TBC1D1, EPB41L2, IPO8, ARFGEF3, YKT6, FBXO2, MYO1F, DIMT1, MCMBP, MFAP1, PNPO, TERF2, DOCK4, RARRES2, CWC22, ISYNA1, GLRX5, ENGASE, BTF3L4, MRPL11, GFPT2, EVL, ARAF, HSDL1, HIC1, ADH1B, DHX36, PAXBP1, QDPR, SUMO1, DDX60, TXNRD2, LRRFIP2, GATM, PHKB, SEC61B, AHSG, SZRD1, PSMC5, COPA, FXR1, RAB12, MYADM, LRRC25, DDHD2, REEP6, UQCR10, USP39, PCID2, HYOU1, CBX3, MRPL37, F11R, LIMS1, RAC2, VPS13C, ALDH3A1, GLMN, LAIR1, KIF13A, PI4K2A, MCM5, EPB41, BCAP31, PTRH2, QPCTL, SHMT1, VCL, BYSL, MAPK9, RALYL, NOP9, ATP5F1D, TMEM65, NUCB1, INTS11, LACTB2, TOR1B, CDS2, EARS2, AP2A2, UNC119B, ATXN10, H1-3, GLG1, DNAJC19, RAP1A, BRIX1, RABEP2, FAHD2A, SLTM, TMED5, AKR1B10, USP9X, PLEKHA2, KYNU, MAT2B, SCAF4, DOLPP1, ASCC2, GAS6, URI1, HAT1, CLPTM1L, C8G, VAC14, HDAC2, MRPL17, COMMD1, CYRIA, TARS3, PSMD9, PIK3R4, TGFB1I1, SEC63, MRPL18, STX7, NCF2, TBCB, GBP5, PICK1, IRF5, HECTD1, SIRT3, FOXK1, EBP, MTHFD1L, CCS, TMEM119, AHNAK2, CBR4, NUDC, GABARAPL2, PRPF38A, KLKB1, MRPL44, CAVIN2, MAP2K1, STAT5B, KPNA2, NUP188, HEXA, GGH, CCDC88B, RPP30, TIMM29, DHRS1, SSR4, HMOX1, INTS4, PTPRJ, ITCH, ACSL3, AGPAT3, SRC, ATP5MG, SAR1B, TSR1, COA3, CEL, MLPH, SEC61G, APOH, KIF2A, ANXA11, EXOSC7, RFT1, LGALSL, DNAJA2, BUD31, XPC, RAB24, SDF2L1, SGSH, GART, RIC8A, GTF2I, GAK, MAP1A, ANPEP, ILF3, GCG, FERMT2, MMP8, BCO1, SERPINB8, WDR55, ADO, FASTKD2, NEXN, NUP133, PRCP, EXOC8, ADK, RPS2, YPEL5, CASK, EFHD2, ECHDC2, BTF3, RAB29, XPO4, GRHPR, PAPSS1, PRKRA, FHIP2A, NPC2, RANBP9, HERC1, FDXR, CACNA2D1, INTS3, EIF5B, THY1, MGLL, GNAI2, TM9SF2, FSTL1, RCC1, CST3, PGRMC2, FCHO2, DYNC1I2, PSPC1, NOL3, RALY, TLR3, AUP1, MCM6, IPO4, PPP6C, TP53BP1, CSTF3, PEA15, PDCD5, LARP7, RPS15A, SMC1A, LRRC57, RPL36, TOP3B, GP2, ARMC6, SPRYD7, PDIA6, RAB32, CLPB, IBA57, EFEMP1, WDFY3, TST, PGAM1, GPX7, PPP6R3, LUC7L2, TRIM26, RPS20, MAEA, COPS6, ITGA2B, MGMT, DBNL, KTN1, ARHGEF17, C8orf82, DOHH, PDLIM3, VPS13A, PTPN2, GCDH, KIF5B, HPS6, PRMT5, GFM1, CSDE1, IMPDH2, LTF, HYPK, LARP4, ERP44, SERPINA6, HNRNPL, EXOSC6, WDR37, EIF4G3, LSM6, SRSF2, STAT2, IDI1, RPS10, PFKM, NHERF2, PRKAR2B, PTGES3, CDCP1, POFUT1, INTS7, IDE, FBXO30, EEF1A2, CAPN6, HDDC2, RPF2, MT-CO1, TIMM50, CD14, CLASP2, ELP2, GMPR2, COX15, SEC11C, GLA, PSMB6, RBCK1, STK4, ANKRD44, VTI1B, ANTXR1, SH3BGRL3, SARDH, TEX10, TBC1D24, CIAPIN1, CYP1B1, TXN, BORCS6, SCRN1, RPS24, MGAT2, CASP7, PROS1, MFGE8, SDR16C5, DERL1, TMC4, PRKCA, CPS1, ARID1A, THOC2, PIEZO1, RPS19, RMND5A, CPA2, PLIN2, NPEPPS, CAPS, ICAM2, RAB11FIP5, TRRAP, HTATIP2, CDH3, MRPL20, POGLUT2, PDK2, MAOB, PRSS2, COQ10B, RETREG3, CNP, DGLUCY, UQCRC2, ISG20, PIGO, ATP6V1E1, NUMBL, FNTA, HUWE1, ZC3H4, ANTXR2, BCAM, B4GALT1, PLXNB2, APCS, RAB21, DNAJB4, PHGDH, MEST, LZTFL1, PLCG2, CUL3, MICAL1, PAWR, COMMD9, HINT1, THBS1, INPP5K, MOB2, PFN1, SMPDL3B, RPL13A, CDC42BPB, RUNX1, BAG6, IDH1, PABPC4L, DDI2, LRBA, RPL7L1, MESD, ARMCX1, PSMD13, PSMC2, HSD17B4, VTN, NSF, SH3BP1, RAB8B, RPL18, GOLIM4, RBX1, CCDC50, PMPCB, S100P, GEMIN5, COMMD5, RCN3, NAE1, MYD88, CTNNBL1, MRPL58, CAPN2, NIPSNAP1, PRKD2, MRPS2, RUFY1, NUBP2, STX3, MAN1C1, SCFD1, RETREG2, RAD50, NFS1, YWHAG, C4A, TAX1BP3, OCRL, SRI, FAU, NHSL3, AIFM2, SLC25A3, ARHGEF11, PRP4K, GMFG, IGF2BP3, ADAM10, LYPLA1, ARSL, SHMT2, PRPF31, SEPSECS, SYTL1, FUS, ENPP1, PPP1R18, SPR, ATP5F1C, CDKN2AIP, ILKAP, SLC25A20, MRPL48, SERPINA5, CPNE1, CHCHD3, GORASP2, CTSE, CYP7B1, EEFSEC, STX4, PTGR1, COL10A1, WARS2, ENDOD1, AASDHPPT, PCMTD1, NIPBL, MRPS28, CXorf38, CTDSP1, LAMTOR1, ANK3, ATP6V1G1, IDH3B, TMED1, RPL35A, UBE2A, CSTF1, CORO1B, ARFGEF1, GTPBP4, CLN6, TRIP10, EPS15, SNAP29, GNG2, PHKA2, EEF2, MT-ATP6, MSRB3, EIF2S1, COL14A1, STK24, STAT5A, PLAT, ARPC5L, ITGAM, PXN, RIPK1, AGPAT1, TMEM263, WDR26, PELP1, RPL30, CCNY, TTC38, SFN, GPD1, NUP88, KHDRBS1, CDC16, COMT, VPS26A, ALKBH5, ALDH9A1, NUDT18, LENG9, STAT6, STRN, TYMP, CPA1, PCBP1, SKP1, U2AF1, NBN, DCAF1, INTS13, DNAJB1, SLC25A11, PSME2, MARVELD1, EIF2B3, DRG2, BCS1L, THOC6, B3GALT6, DTX3L, CHMP6, ADH5, YWHAH, LTC4S, EXOC1, RALA, STX17, MVD, RPL23A, FLT1, CORO2A, FBXO3, CDK9, NHLRC2, EMILIN2, DNPH1, PTPRC, RPL11, UBA2, GDA, CUL1, DOLK, CLTA, LAD1, RAI14, ZPR1, SRSF4, ROGDI, EOGT, NFYB, OAS3, ANO10, ADD3, TMEM43, SSRP1, PGM3, AGFG1, RCN2, SPHK1, GSTP1, PRPF3, BDH2, BROX, USP24, VAMP7, U2AF2, VASP, MMP14, MOV10, ABCD1, ORM1, SIGMAR1, TMT1B, MCM3, ABRACL, KPNA1, SOD2, GLT8D1, CREB1, BASP1, TMEM109, SH3BGRL2, DERL2, CAMK2G, IL16, CLINT1, ACSL5, DCPH1, KDM2A, CPB2, INF2, HDAC4, HARS1, TG, LRRC47, AIMP1, RPS21, NDUFA5, IL4I1, GTF3C3, PIK3AP1, DDX1, DCAF11, CSE1L, MRPS25, ARHGEF10L, LMO7, PCSK2, UAP1, ASNS, ZNRD2, DDRGK1, ZNFX1, IMPA2, SESTD1, RAB10, HINT2, SIGLEC1, ARHGAP4, LAGE3, SH3GLB1, EIF5A, GIMAP1, GBA1, BAIAP2, PNO1, PTPRE, SRRM2, PIK3C2A, GSTZ1, ZNF207, MYO9B, MMP2, ACLY, INTS10, LARS2, LRRC15, STRIP1, CRELD1, C4BPA, NANS, SHTN1, CTRL, AMY2B, FBP1, SULF1, FLOT2, HMGA1, PPP2R1A, NCK2, DNPEP, AEBP1, DSG2, SCLY, ITGAX, MICALL2, SNRNP70, ANK1, SCFD2, CBFB, EXOSC4, LAMTOR3, RALB, TRIM21, NDUFS3, STOM, TINAGL1, NT5C, GMDS, LMOD1, PABPC4, S100A12, CTH, ACOX3, S100A9, NDUFV3, RPL13, PKN1, IFT25, NDUFB9, CTSG, MSRA, LPXN, AGAP3, VCP, A1BG, GIGYF2, RNASE4, PRG2, CAV1, RHOG, AP1G2, PON1, TEAD1, RPLP1, RASAL3, MNDA, LRRC41, PPP1CC, EWSR1, ACOT7, DCN, CELA3B, RMDN3, FHIP1B, THRAP3, CCDC6, RAB5B, ITSN2, DCPS, UBE2H, CLIC1, CIAO2B, SCRN3, COL4A1, TCOF1, NUBPL, TM9SF4, CPN2, SRPRB, HBS1L, SSU72, P3H1, BIRC6, S100B, SPCS3, PNLIP, SURF4, RGS19, HSPA1L, HNRNPA2B1, LRP1, HMOX2, ASCC1, CYB5R3, ZNF512, PHPT1, GATC, APOOL, ALDH1A1, ELP6, WARS1, CUTA, NRBF2, CTSS, HACE1, SGTA, INSR, GNS, MTMR9, TUBGCP2, PIR, CYSTM1, ATP13A1, TOR1AIP2, PPP4R2, CTBP2, PPIL1, EIF4A2, UQCRFS1, TANGO2, OGN, CEP170, RPL23, RPS16, PTBP2, PDCD4, RBM17, MRPL24, PBXIP1, ERO1B, RETN, AACS, APIP, CD9, CTTN, RACK1, METTL14, SCOC, CFDP1, RETSAT, TTC27, SMPD1, RRS1, PUS7, FUCA2, PRRC1, GM2A, RASSF2, STAMBP, AFG2A, RPL38, KEAP1, SHARPIN, PRPF6, CDC5L, PLBD1, CFAP20, PALLD, HCCS, STX8, DNMT1, IGLL1, COPS3, UCKL1, LDHB, ALDH1L2, MTCH1, EXOSC10, ZC3H18, PHYKPL, RIT1, HDDC3, NME7, VPS39, ACSS3, NQO1, SLC25A46, ANKS1A, LIPA, JCHAIN, ABCE1, PLEKHA7, ARL2, PLPP3, PPAT, CEP170B, ACTL6A, SIRT5, DPP3, DHRS3, MAN2A1, NFKBIE, NDUFA9, PRPF40A, GSN, SMARCD2, RPL22, RTCA, SNCA, ACSF2, CPNE2, SERPINE2, LGALS4, CNIH4, SERPINF2, MYO1D, NIPSNAP2, PPA2, QTRT1, NFIC, UBA3, APMAP, SUCLG1, HSPBP1, PPP4C, NAA50, RDX, SUOX, RASIP1, UBE2V2, CDH13, TRMT5, CYBB, SPTBN2, SWAP70, MED30, PARG, GOLGA7, SSR3, HTT, GIT2, ACAP1, GOLGA4, DIAPH2, GIPC2, UGT1A10, IDH2, HSD17B10, MRPL21, HSPA4L, ATP6V1C1, TUBA4A, EXOSC8, C8A, FKBP8, NEK9, NOL9, GPX3, CAPN5, DEGS1, ALDH1A2, PYGM, BPHL, PEX14, CD38, LIG4, ODR4, SPNS1, DSP, SYNPO, PYCR3, ALDOC, CASP6, PRDX6, MRPL38, ARHGAP21, PLCB2, RPN1, MCL1, GORASP1, GOSR1, PAIP1, GANC, DCTN5, MRRF, SIAE, RPS3, CYFIP1, MCM7, RPA2, ZFYVE19, NDUFA6, MAPK13, PRTN3, PFKP, PXDC1, MCRIP1, NDRG2, RARS2, RPL10, FBXO4, TARS1, C11orf58, XRN1, SMPD4, HNRNPR, OAF, RPL24, MFAP4, MYO1G, SH3GL1, PTGFRN, PPIC, TPRKB, LRRFIP1, MEAK7, GYS1, NDUFA13, PGM1, COPS7A, HNRNPD, HIF1AN, YIF1B, ELANE, COG5, ATP5PF, ATXN2L, ADI1, EIF4E, NAGA, SEC24A, GALK1, RDH10, AQR, REG1B, CADM1, PIN4, CYC1, MGP, ACAA1, FAT1, UBE2I, CLTB, PKP3, SNX27, ECH1, XPO5, RNASEH2C, PPIF, TXNDC17, TMEM63A, COG4, MT-ND5, NDUFA3, PDE3A, MADD, TFB1M, MRPS27, RPL28, SND1, EDF1, SNX3, TMTC3, ALG2, IK, STAT3, TMOD2, CKAP5, PPP3CB, AGPS, HACL2, GPX8, TSLIG3A, CTHRC1, GTF2F1, NUP210, PLRG1, MOCS2, HEXB, PIK3C3, UCHL3, PSMG4, MZB1, NAA25, PTPN12, FN1, FBXO22, TRAPPC8, CFI, ARMH3, YBX3, TUFM, HNRNPAB, HSD17B12, CD47, PSMB7, SLC25A5, RUSF1, NUCKS1, PLCG1, DHCR24, PRSS3, NPM1, INPP5D, VIPAS39, GAR1, JMJD6, CFL1, MIEN1, FERMT3, EEF1A1, BMS1, NT5C3A, GNPNAT1, DOCK6, MRTO4, RBBP4, ZBTB20, PRDX2, VPS18, SERPINB9, POLE3, PDCD6IP, MLEC, HPGD, RBP1, ZFYVE26, BZW1, CHI3L1, ALG5, DOCK5, ZMPSTE24, PAM, SCAMP2, PNKP, SLC4A1AP, CELF2, EIF3D, GFUS, TSFM, ARHGEF12, DNAJC3, CD55, OLFML3, RFC1, MANBA, ARHGAP9, EI24, MARCKS, ELOVL5, ARMCX3, EFEMP2, PSMB9, EIF2S3, MRM1, CAB39L, BRCC3, MDC1, LRRC59, PTMA, NCOA5, FOXRED1, PRPS2, RAB3D, KHNYN, ATG101, ERO1A, NNT, ATP2A3, DDX5, PRUNE1, PNPT1, TEP1, COMMD7, MECR, PLGRKT, HIRA, CA1, VDAC3, DBI, MRPS18B, POLD1, DNASE2, PACSIN2, NRP1, CAP1, STK38, TRABD, CC2D1A, MCM2, DAD1, USP19, PTGIS, DUOX2, NECAP1, DDX39A, TBC1D10C, TLN1, IDNK, NCALD, PPP1R11, OPLAH, NADSYN1, ENPEP, TOR4A, PLXDC2, PPP1R12C, GPX1, CSTB, L2HGDH, EIF3M, MST1R, TLR2, GMPPB, SBDS, ST3GAL1, MBLAC2, CHKB, S100A6, AK3, SPTB, SNRPD3, SH3D19, SHOC2, CYGB, PTMS, ALG6, PODN, NOL6, SETD3, NDUFS7, GRAP2, ECHDC3, IDH3G, ISOC1, UBQLN2, CPSF4, HDHD3, SRP9, EMC1, PADI2, NT5DC3, RANBP2, CLIP1, GDAP1, CDK5RAP3, CFL2, SFXN1, REEP3, ATP6AP1, BORCS5, BPI, QSOX1, MRPS24, NAA10, TGFB1, RAB13, NDUFAF3, PSMA6, AARS2, MYL9, ZFYVE21, PIP, CCT3, MRPS11, BPNT1, KIF13B, SLC4A1, HM13, ATP6V0C, OXSM, CDC26, TRIM56, NIBAN1, LGALS1, MOB3A, FRK, NAPG, TOMM40, SEL1L, YTHDF1, POMP, SLC39A10, FCN3, GALNT5, DICER1, HNRNPM, ZZEF1, ABRAXAS2, TRIM3, BCAT1, ATP11A, RFC4, RPS25, XTBD1, STS, PGPEP1, CLEC3B, SNCG, NRP2, SNRPB2, RABGAP1, PYCR1, VAMP8, PTER, RPS9, AAK1, CCT8, IMMT, EPHA2, REG1A, ICAM1, COL4A2, RASA3, RPS27L, PICALM, CAPNS1, H1-10, BLOC1S4, RAB31, PGLS, ETF1, BRAP, MATR3, TERF2IP, MCAM, TPST1, SDR39U1, MRPS14, PUM1, TBCK, HEATR5A, OXCT1, ACE, DAP, DNAJC8, DLG1, IL18, TPT1, ASPSCR1, ENAH, PDLIM2, RECQL, ECE1, STEAP4, ATAD3A, PRPF39, TANC1, XRCC5, HS1BP3, DPYSL4, IFI44L, DHX8, CTIF, RRM2, IFI44, SFRP2, MCU, AMY2A, TALDO1, MAP2K2, SLC4A2, RPL19, P4HB, WDR12, DNM2, CELA3A, HK3, FAM177A1, KHDRBS3, NUMB, ITFG1, SYPL1, CDK4, SAR1A, WDR1, RBBP7, IMPA1, PECR, DST, PYCARD, POLR2E, OASL, MYLK, DYNC1LI2, HK1, USP8, VNN2, IFI30, BCLAF1, WBP11, OGA, MT-ND1, EIF4A3, METTL3, SLC25A40, MMP28, MXRA7, DNM3, CHLSN, PHYHD1, SETD1A, UBE2L6, MTMR14, PPIL3, TNFAIP8, GK, PEBP1, TPP2, GLRX, SMU1, TIMCC, VILL, P3H4, EMC7, SDF4, PSMD10, ADA, PAXX, HMCES, RAB18, TIMP1, SMG8, KGD4, ACAD10, MRPS30, LMNA, GPC4, XRCC1, S100A14, SIPA1, RPSA, SEC16A, ARHGAP30, ITGA3, FAHD1, SLC44A2, NDUFS2, AP1S2, ALDOA, CHPF, KIF3A, CDC73, PFDN4, GAMT, ABAT, BST2, TSNAX, CLIC6, NMT1, PPIP5K2, CD163, P3H3, TMT1A, EPCAM, NAPRT, DDT, ENTPD1, SNRPE, FAM114A1, CELA2A, APOC1, PBLD, MMP7, ATP2B4, IGLL5, YTHDF3, LRWD1, EIF2S2, SORT1, ISLR, NUBP1, TPD52, TRIOBP, POP7, RUVBL1, VWA8, ATP5PD, TAPBPL, RAB9A, NHLRC3, FN3KRP, CRIP1, SNX6, MRPS17, SLC75A1, PTK7, YWHAB, POLR2A, METAP1, CDC27, VPS29, MMRN2, VDAC2, RABGAP1L, AP1G1, CMTR1, ATL1, CPZ, CSNK2A2, DHRS11, ATM, EMC3, RALGAPB, IGF2R, EGFR, MPDU1, CISD1, MAP3K7, EDIL3, NAXD, TCEA1, ATP5ME, FMNL3, COG2, QPRT, HDHD2, PFKFB2, PSMD14, CPOX, RAB35, LSM12, PPP1R2, RNF20, RPL27A, EIF4A1, ZFYVE1, TCP11L1, CYRIB, PARS2, CRMP1, PPP2R5D, UBAP2L, ARPC4, ARHGAP26, CPXM2, COPE, MRPL41, ITSN1, APBB1IP, DCK, GAL3ST4, GLO1, ZNF185, ERGIC3, EIF2D, SLC33A1, PLD3, MAPK1, GOLPH3, NDUFS4, EHD1, FNDC3B, PTGR3, TUBGCP4, MMP23B, NUDT14, IFIH1, SKIC3, GSK3A, PDK1, PRMT1, NPR3, RPL7A, ASAP1, TMEM165, DOP1B, MTFP1, UBL4A, HEATR5B, NFATC2IP, MRPS7, IRF2BP2, EDC4, CRNKL1, SEC23A, NARS2, PDIA2, CACYBP, SP100, UBR1, RALGAPA1, ALDH6A1, COL1A1, SPTBN1, PNLIPRP1, SEMA3C, PTGR2, PSMB2, SAMD4B, FAF1, TBCC, ABCC3, MAMDC2, RNF123, PSME1, NECTIN2, STK10, STEAP3, MFAP5, PPP1R8, AAMDC, MOXD1, EPHX2, UBFD1, LAMC2, RASAL1, ANAPC5, MX2, SRSF6, ZDHHC5, WASL, TXNDC5, FUT8, SPATA20, SLC25A24, PTPN6, PPT1, MTMR1, PAPOLA, POLR1C, PAK4, SCIN, OSBPL9, PLG, BDH1, TMSB4X, NUP37, APOC3, WDR18, PCBP2, HSPA6, ARL6IP1, MELTF, PTX3, FBXO7, PMM2, COG6, CHMP7, ENPP4, ANKRD17, THEM6, RPS6KA4, S100A4, SUPT6H, SMARCB1, SLC15A3, TSC2, NAA30, CMC1, MRPS21, ASCC3, COPZ1, CGGBP1, TNXB, TECPR1, HIKESHI, REPS2, METTL16, SLC35B2, TC2N, MX1, TBC1D2B, HINT3, SGSM3, SLIT2, GIMAP7, RANGAP1, SMAD3, ARPC2, COPS5, RABGGTB, LIMA1, AOX1, HMGB3, RPE, APOA2, FKBP1A, CDC23, ARFGEF2, GATAD2A, PLCB3, MAPK3, RPL6, DDX39B, THEMIS2, CTSL, CELF1, SRP19, MDH1, CYB5A, ABI1, AGPAT5, MSR1, PITPNM1, RNPS1, GCLC, MAP7, HSD17B8, PAF1, ME3, SUGP2, CORO1A, USP47, GCA, DHODH, RPL4, PPP3R1, TRIP11, NDST3, EIF3E, RBM15B, MGST2, CPVL, KIAA2013, RRM2B, EIF4G2, RING1, TACO1, RPLP2, LRG1, VWA1, PNPLA6, DENND2D, YWHAQ, NOC4L, RAB5A, COX6C, RNF213, AP2A1, GTF2E1, PTK2, PRSS1, VPS11, CNOT9, NDUFB1, SELENOO, ABHD14B, UXT, ARF4, EML4, RAB2B, PRAG1, HK2, FHIP2B, TNC, LRPAP1, ITGA11, HAPLN1, PARP12, NUDCD1, COPG2, INTS9, SF3A2, EPM2AIP1, TTC7B, CAMK2D, WIPF2, PSAT1, NAA40, ANP32E, NAXE, UNC45A, ABCF3, ARMC10, CUX1, ANO6, NDUFS5, CRYZ, CLIP2, RTN1, COPS7B, VPS26B, BBS7, SQOR, YIF1A, TBCEL, LAS1L, PSIP1, TFB2M, ATG9A, TBC1D13, LTBP1, DKC1, NMI, CPPED1, PML, TTR, SPG21, JAGN1, IMPDH1, OSGEP, DUSP3, ANK2, PACS2, DCP1A, ABCB7, BLVRB, WLS, UBE3C, CLNS1A, STT3A, CASP3, BAG5, DERA, SERPINA3, SRA1, EFR3A, TRAF2, NDUFA2, CROCC, LGALS3BP, GGACT, CNRIP1, POP1, UBQLN4, KHSRP, RCL1, NUMA1, EEF1B2, C8B, ERCC4, MICU1, TPD52L2, PGD, LDLRAP1, LOXL3, HTRA1, SERPINB6, RPRD2, KCMF1, MAN2A2, FAM120B, DIS3L2, PROM1, COMMD2, CHGB, FGR, HIP1, PRKCD, INTS8, SNRPD1, NCF4, POGZ, STRAP, FAM114A2, HEBP2, C1R, WFS1, HNRNPA1, RNMT, RELCH, COL12A1, PCDH7, POF1B, MRPS26, CD2AP, DNAJC11, RPS26, GALC, INPP1, MT-CO2, IFITM3, ERCC3, PSMB4, CHMP4B, TRIM47, IER3IP1, LSM2, NDUFAF7, SNAPIN, EMC4, SCYL1, NDUFS8, DHPS, TBCE, SARS2, CILP, STXBP2, COL11A1, LMNB2, MPO, MAPKAPK2, GLUL, IGFALS, IFIT2, MALT1, RFC5, MUC13, AGPAT2, PCIF1, RPS14, NELFA, ZNF326, CORO2B, SGCE, FCHSD1, ARFGAP3, RAB22A, RDH14, RPL18A, TLN2, ARHGEF40, HSPA4, RAC1, UQCC1, NT5DC1, CCDC9, ATP6V1H, MBNL1, ORM2, VPS45, DENND2B, COL1A2, ERMP1, RCSD1, PLBD2, PATL1, NUP62, PLAU, CNOT7, AP3S1, OS9, NDUFV1, RPL14, MT-ND4, BET1L, MED24, SERPING1, VPS36, PRDX4, HECTD3, UCHL1, LSG1, DFFA, CNOT12, XRCC4, ATOX1, ITGB4, WDR44, MVB12A, GRSF1, SLC12A7, NUP153, AGTRAP, DEF6, SYNE3, UBE2M, MTIF2, EPB41L1, STAG1, MRPL16, MAGOH, RABL3, C1QTNF5, RBSN, PDCD10, THUMPD1, RNASE2, ITIH4, AP1M2, FBLN1, FYCO1, TRA2A, RPS28, CLEC11A, RPL12, WDR81, CCAR1, MTPN, DHX32, ACY1, DOCK2, COX7A1, STAT1, RNASE3, ERLEC1, MRPS34, RAPH1, NCBP1, ADSL, COMMD4, EVA1B, YWHAZ, GAPVD1, SRGN, GNPDA2, DCAKD, ASAH1, VWA5A, SSR1, USP11, TRAPPC5, AP2B1, SMARCC1, RPN2, HDAC6, AMPD3, AUH, SLIRP, CFH, CFD, TNPO1, H1-2, CARMIL1, GOLGA2, CIB1, SERPINE1, PTGDS, TPRG1L, FKBP2, L1CAM, LNPK, EIF4G1, SERPINB1, STMN1, TCF25, APOL1, GRK2, MRPL47, UBA1, TXNL4A, FBXL18, AZU1, SEC24C, EPHX1, FNDC3A, DDX17, TRAP1, FCGBP, ZC3H7B, PPM1A, PSMB3, MRPL1, DCAF7, FHL2, PISD, ANKRD28, SLC2A1, CDC37, A2M, RBFOX2, ARSA, ANAPC2, DDB2, HVCN1, PDXDC1, TXNDC12, MAGT1, CDH6, TRPV2, PPCDC, ADA2, SPTLC1, FADD, C1orf198, ALG3, ARF6, HIP1R, SLC37A4, ARG1, ATG4B, PAAF1, PARP10, APP, HNRNPH1, NPL, COX7A2L, CHST14, PGM2, UQCRQ, TTC39B, GUCY1B1, PDPR, TPST2, AK1, PCM1, COX20, SCGN, PTP4A1, MIF, ADIRF, ATG3, NUP58, U2SURP, TRIM33, RIGI, PLEK, EMC8, ACOT11, BPNT2, EPB42, AGO1, CLC, RBMX, CD8A, PTBP3, LCN2, MST1, DUSP23, LCP1, SCAMP1, MUC1, GNA11, ABLIM3, DARS1, RINT1, UBXN4, GADD45GIP1, GGT7, MAT2A, ATP6V0A1, TWF1, TRMT112, B2M, SEC24B, BRK1, RAVER1, NARS1, IRF9, SACK1H, SNTB1, NCOR1, CSTA, MRPL4, NOB1, PPME1, MRC2, SNF8, MRPL12, ITM2B, QRICH1, CRABP2, SNX9, NFYA, ARL6IP5, PIGS, TNFRSF6B, FARS2, PIGU, CEMIP2, ATRN, S100A8, LRRC1, GHDC, SPTA1, MGAT1, RPS4X, NCF1, PUDP, DPH2, PADI4, ARHGAP25, HEBP1, SLC4A4, UBE2R2, ETFB, MRPL14, SF3B6, H1-5, EIF3L, OPA3, RPS13, VPS8, STX10, TMEM97, PDIA5, MMS19, UBE2O, PDE12, LRATD2, RAD9A, AKR1B1, TXNRD1, NDUFB3, TESC
Column: 13045_2022_1384_MOESM27_ESM.xlsx-Table_S5I-Symbol

Genes (78): FUCA2, CELA3A, SFN, NDUFV3, TGFB1I1, YWHAQ, SF3A2, LPP, CEL, COG4, PROM1, H1-3, MYH14, CAV1, PRSS3, NEXN, WDR1, VASP, PNLIPRP1, PKP3, COG2, YWHAH, VCL, ADA2, NDUFB3, MUC13, STAT3, YWHAZ, H1-2, ATP5F1D, MYLK, NDUFA5, YWHAG, DSG2, GSN, MYL6, PXN, RAB13, CPB1, PRDX2, PFKM, UQCR10, CST3, CYC1, MATR3, PRPF38B, MYL9, ACE, CTRC, SPTBN1, PGAM1, CPA1, PLCG1, CTNNA1, LMOD1, MUC1, CORO1C, NDUFS5, NDUFA2, H1-5, PALLD, ROCK1, PFKP, DSP, AMY2B, SF3B1, PRSS1, TMEM179B, NDUFV2, SLC2A1, TLN1, TLN2, HK1, CPA2, NDUFS2, PPP1R12C, CEACAM6, YWHAB
Column: 13045_2022_1384_MOESM27_ESM.xlsx-Table_S5J-PDAC

Genes (8): ITGAL, ITGAX, ITGA6, ITGB4, ITGAM, ITGAV, ITGB1, ITGAE
Column: 13045_2022_1384_MOESM9_ESM.pdf-0-ITGA4ITGA5
Caption: 5B. We then evaluated the cis-effect of genes located on this locus, and identified ADAM**9**  Additional file 9: Fig. S9. 8p11.22 amplification is associated with PDAC metastasis, related to Fig. 5. A Western blot assays were conducted for detecting ADAM9 protein in PANC-1 cells after si-ADAM9-1 and si-ADMA9-2 knocked down. B The scatter plot depicting the correlation between ADAM9 expression and expression of ADAM9-interacting proteins (Spearman’s correlation). C The scatter plot depicting the correlation between the abundance of SRC and pathways (GSVA score). D The boxplots indicating the protein expression of ADAM9 (left) and CDCP1 (right) between tumor tissues and NATs in CPTAC cohort (Student’s t test). E Spearman-rank correlation of ADAM9 and CDCP1 protein expression (left). The scatter plot on the right depicting the correlation of CDCP1 and SRC protein expression in CPTAC cohort (Spearman’s correlation). F Spearman-rank correlation of the abundance of ADAM9 and epithelial cell migration (GSVA score) in CPTAC cohort (Spearman’s correlation). G Heatmap of the relative abundance of epithelial-cell-migration-related proteins that are significantly associated with ADAM9 expression in CPTAC cohort. H WGCNA of 93 PDAC samples depicting module eigengenes (MEs) highly correlated with primary tumor in the patients with five metastasis sites (upper heatmap of the left panel). Enrichment analysis for the different MEs is presented in the lower heatmap of the left panel (P value < 0.05). The heatmap (right) shows the differential proteins involved the overrepresented pathways of different modules corresponding to the five metastasis sites. I Protein-regulatory network showing proteins participated in metastasis-sites-associated pathways. J Boxplot of ADAM9 protein expression among five metastasis sites (Kruskal-Wallis test). **** p < 1.0E-4, *** p < 1.0E-3, ** p < 1.0E-2, * p < 0.05, ns > 0.05

Genes (5): LARP7, CCNB1, CDK1, HOGA1, CCNB2
Column: 13045_2022_1384_MOESM30_ESM.xlsx-Table_S8A-Unnamed_0
Caption: pairs of pancreatic cancer tissues (Fig. 8B, Additional file 20: Fig. S20C, Additional file **30**)  Additional file 30: Table S8. HOGA1 inactivation promotes pancreatic cancer growth through activating LARP7-CDK1 pathway. Table S8A Quantified western blot results of 12 pairs of samples. Table S8B Proliferation of PANC-1 and BxPC-3 cells associated with HOGA1 knocked down. Table S8C Proliferation of PANC-1 and BxPC-3 cells associated with HOGA1 overexpressed. Table S8D Proliferation of PANC-1 and BxPC-3 cells associated with metabolic enzyme treatment. Table S8E A list of 773 different proteins detected in PANC-1 cells. Table S8F GO term category of HOGA1 interacting proteins in cultured PANC-1 cells. Table S8G LARP7 mRNA levels in PANC-1 cells with various treatments. Table S8H The percentage of G2/M phase cells in PANC-1 cells. Table S8I Tumor weight of indicated PANC-1 cells subcutaneously injected into nude mice. Table S8J MS matrix of protein groups and their relative intensities in WT, HOGA1 KD and HOGA1 OE groups. Table S8K GO term category of proteins upregulated in HOGA1 KD group and downregulated in HOGA1 OE group

Genes (770): LARP1, COX5A, RFC4, RPS6, CSTB, ABCF2, SUGP2, NEDD4, NIP7, TRA2A, MTDH, PM20D2, RNPS1, LUC7L, ABCF1, AFG2B, RPS19BP1, WDR5, TOP2A, SNRNP200, HOXB9, EXOSC5, BCAS2, TENT4B, RPS15, MRPL15, STT3B, SLIRP, DGCR8, EXOSC8, HNRNPA3, CSNK1A1, RPL35, PURA, FANCI, AQR, CAPRIN1, ACAD11, GLYR1, RPS26, RBM19, MRM3, MFAP1, NDUFS1, MRPL23, EIF3F, STAU2, RPL10, BZW1, ZC3H18, DDX27, SRSF3, PABPC1, ELOB, PSMD7, RPL10A, RPS4X, SF3B5, DDX18, POLR1C, PLEC, RPS2, TOP3B, TRA2B, RPS19, BUD23, H1-10, ZC3HAV1, TARBP1, PRKRA, IGF2BP3, PEBP1, RPL4, CSTF1, RACK1, MRE11, YLPM1, TRIM27, MYH14, RPS7, C3, RFC1, LUC7L2, GNAI3, PRPF40A, SPATS2, UPF1, SF3B4, NCBP2, EMC2, SPTY2D1, ADAR, ACIN1, CNOT1, YBX1, PNN, DDX50, TAF15, IK, CPSF2, PPIH, FXR1, GNL2, RBM15B, EIF2AK2, RPL14, RPS15A, RRP12, PRPF6, PTDSS1, TNRC6C, ZNF638, STRBP, RPS3, WDR43, RPS8, SND1, RPL26L1, SMU1, PHF6, MICU1, ARID1A, FIP1L1, ZNF346, TOP1, LARP4, NOC3L, RSBN1L, SERBP1, WDR3, AGO3, MTA1, PRRC2C, TPP1, SURF6, SRP19, DCPH1, UTP6, BTF3, CBX3, SRSF2, SNRPA, DNAJB11, STAT3, SMARCD1, AURKA, CCDC6, UGGT1, ABCD3, SACK1D, PACSIN3, U2AF1, HIGD1A, ATAD3B, NSDHL, DDX55, TEX10, SMARCB1, RBMX2, KNOP1, LLGL1, RBM7, DYNLRB1, NXF1, IMP4, RPL32, GYG1, THOC3, RECQL4, CWC27, ZNF629, SEPTIN6, RPS21, SNIP1, EWSR1, TUBB3, SSBP1, RPS16, XPO5, KRT8, BRD4, IGF2BP1, LSM12, AGO1, USP39, DHX37, SRRM2, RPS17, RPS27L, BRIX1, DDX54, MLEC, ZNF574, GPATCH4, SREK1, ESF1, THOC1, C1orf35, MORC2, NCBP3, TRIM24, DHX57, DIDO1, CIRBP, RPL9, TENT2, DHX29, KEAP1, BTBD2, DPF2, CENPU, DDX3X, DDX24, UTP15, ORC4, CASC3, INA, FLOT2, SMARCC1, ZNF598, AGAP1, DDX41, PELP1, SRPK1, HNRNPUL1, ELAVL1, MEPCE, PRPF19, CROCC, EXOSC3, SNRNP70, AKAP17A, ARID2, SRSF4, RPL24, ALDOC, RPL38, EIF2B2, H1-3, ADD3, EIF2S3, PKN3, AP3S1, RBM28, AFDN, RPL39, RACGAP1, DHX9, PRPF38A, RPL22, POLR1G, MTPN, PA2G4, RPS3A, NOL6, HNRNPL, GAPVD1, RPL27, ELOA, EIF3H, CETN3, RPS28, THOC2, CLTA, LYAR, PPIL1, ANXA11, RPS25, CCT6A, PPAN, MAGOHB, CDC5L, RPS29, FAU, RPL7A, C8orf33, PGAM5, RBM34, ELAC2, BOP1, WDR12, MOV10, NAMPT, RPS23, RPL3, SEC13, TSR2, UTP14A, NMT1, DNAJC10, CPSF1, PNKP, CSE1L, GTF3C4, RPS9, WDR82, SRP9, XPOT, SPATS2L, NCAPD3, RPL36, RPA3, SSR4, RPL13, TRIP13, RPSA, VDAC1, ACTR2, EXOSC4, COLGALT1, PFN1, SNRPD2, JAKMIP3, DSP, RFC2, NOL12, FLOT1, TMEM43, GTPBP1, FUS, TRMT6, GET3, USP10, ERLIN1, KHK, BCLAF1, DDX1, GTF3C5, SLC4A1AP, DYNLL1, C5, H4C15, HSPE1, SRRM1, COX5B, SRP72, RFC3, PHF8, MARK3, TCF20, NOL9, SNU13, KRR1, EDC3, ALYREF, LARP4B, APOC3, SKIC2, TSLIG3A, PRPF4, POLD2, POLR2H, ADAMTS1, RPL8, CKMT1A, ASCC3, RPL37A, TRMT10C, TDRD3, GTF2F2, MRPS18B, GFM2, RPL37, DDX17, TBCA, WTAP, MAP4K4, DAD1, NOP10, AP3D1, PDCD6, PRC1, PABPC4, EML4, TMA16, SNRPE, RPL15, HACD3, NDUFA13, WDR36, COXFA4, EXOSC6, STON2, MARK2, GFPT1, RPL35A, FAM120A, SYNCRIP, HNRNPDL, RPS10, PTDSS2, RPL23A, PES1, MTPAP, ARAP3, RCL1, APOBEC3C, POLR1B, EIF3L, DHX16, SNRPA1, PLOD1, CDK11B, ERCC3, CAPN2, PPP2R2A, NACA, IPO9, RRBP1, HARS1, ZCCHC8, RBM3, NGDN, EBNA1BP2, MRPS22, LUZP1, NOL11, CRNKL1, PLRG1, DARS2, PPP2R1B, TSR1, ELOC, AGO2, SLIT2, WBP11, NOP53, LGALS3BP, PRPF8, EXOSC10, CLK2, HOXD13, SAP30BP, MTCH2, IQGAP2, VIRMA, DHX36, RCOR1, FTSJ3, BANF1, SRSF7, CAD, PLOD2, RPL17, POGZ, RBM39, ADD1, SUGP1, G3BP2, ECT2, ILF2, EPB41L2, RPL23, RPL19, CLK3, DDT, KPNA6, SRSF11, RPS14, MND1, DDX52, HOGA1, RFC5, CUL3, ABT1, RPL7L1, NKAP, UPF3B, FKBP3, PRPF3, RSBN1, EXOSC1, SUZ12, RBBP6, CCDC86, C12orf43, U2AF2, NAT10, RBM12B, DDX31, HNRNPA2B1, HCFC1, RBM10, GKAP1, RBX1, TOMM22, TIA1, PFN2, RIOX2, NSUN5, SAMD1, ERLIN2, SRFBP1, GNL3L, RER1, IMP3, NOB1, CNIH4, MTREX, ZFR, RPP38, NAA25, ACO1, PRRC2A, ZMYM4, H1-0, HMGA1, RBM15, C4A, SMARCA4, BAZ1A, SNRPD3, CHD4, MCMBP, CDK12, PDCD7, IGHMBP2, RPP30, HERC5, NOP2, ISYNA1, KPNA1, LARP7, SRSF9, NSUN2, MAGED4B, NUFIP2, LAS1L, ARHGEF2, HEATR3, FXR2, ITCH, SRSF1, USP16, NMNAT1, ZNF326, TBL3, URB2, MRPS27, SENP3, CPNE8, BAG4, PROC, NOP16, TBL2, NVL, HLTF, TXN, PDCD2, KMT2C, H1-2, KIF2A, CHD1, PWP1, DNAJC9, RBM6, TFG, BBX, PDCD4, MAP7D3, SF3B6, XAB2, IMMT, YTHDC2, MCM5, BTBD1, MAP3K20, XPC, B3GALT6, SECISBP2, WRNIP1, EXOSC9, TOP2B, MRPL22, NUP133, ATP5MF, RMP64, RBM25, SELENOH, PWP2, CBX1, SKIL, RPLP0, PNP, LSM3, ERH, MIF, PCF11, ZFC3H1, P4HA1, PRPF31, ZC3H13, CEP55, RBM17, RTCB, MRPL40, SDAD1, FKBP1A, GTPBP4, MCM10, NEDD8, NOL10, CFAP46, ZCCHC3, CDH2, HINT1, TSLIG3B, GRWD1, EXOSC2, POLR1A, NOP14, DHX30, DNAH8, ZFP91, LSM14B, FRG1, NSD2, RBM42, SCAPER, ZNF207, VDAC2, DDX10, TNRC6B, HMGA2, FMR1, HNRNPA0, GNL3, SNRPD1, TIAL1, ZNF384, ANP32E, CDC42BPA, ANXA6, HJURP, CSNK2B, POLRMT, SART1, RPS13, NOP9, RPL13A, HNRNPH2, HK2, RPL26, MSI1, RTRAF, CPNE3, TJP1, HUWE1, MYBBP1A, RPL27A, HNRNPAB, PINX1, NOC2L, AATF, GLMN, DDX47, PPP6R3, CEBPZ, HS2ST1, RPS12, DHX8, CCDC137, NKRF, HNRNPR, RPL5, CBX5, RPS20, EDF1, RPL30, SRPK2, NPM3, EIF2A, MRPS34, PTCD3, RPL31, YTHDC1, SEC63, RPL34, SMARCD2, SNX1, EEFSEC, AGL, ZNF444, SGPL1, RPS18, SCAF1, DYNC2I1, MRPS26, THRAP3, RPL18A, HNRNPH3, CPSF4, POP1, TFCP2, WWP1, MT-CO2, RPL28, PDCD11, EIF2S1, EIF3M, RPL6, CLASP2, ISG20L2, RPLP2, RAB2A, EFTUD2, TIMM13, ATP6V0A1, PLBD2, RBM27, YAP1, RRP1B, G3BP1, RPL7, GTF3C1, SRP14, NEMF, SPOUT1, SKIC3, SRRT, STAU1, RPL21, BUB3, SRBD1, GTF3C2, WDR55, MPHOSPH6, RPS24, RPL12, RRS1, PRP4K, JUN, NCOA5, DIMT1, MKI67, BAG6, EXOSC7, CMAS, CDC40, RPL22L1, MAGEB2, DECR1, RPL11, MICOS13, TFB1M, RPL18, VIM, UTP3, SNRNP40, ATXN2, TRMT1L, EIF2S2, DDX51, PRPSAP2, CAND2, ASPH, TOE1, RSF1, MRPS25, CHP1, EIF5B, NOL8, PRDX5, PUM3, CCDC9, LUC7L3, DDX21, ATP6V0D2, BRD2, TFIP11
Column: 13045_2022_1384_MOESM30_ESM.xlsx-Table_S8E-Symbol

Paper: PMC9701038 (part 4 of 6)
